Paper: PMC10614035 (part 3 of 3)
Source: Rummagene, which extracts columns of genes from supplementary tables. Genes are given as human symbols even where the study used another organism, and not in the table's order.

Column: 2022_281869_LUTGE_SUPPL_TABLES4.xlsx-gain14q32-Unnamed_0; 2022_281869_LUTGE_SUPPL_TABLES4.xlsx-gain14q32-ID
Genes (129): ACOXL, ADAMDEC1, AP3B2, APOD, ARHGAP10, ARHGEF1, ARHGEF37, ARHGEF5, ASPDH, BID, CABLES1, CAMSAP2, CARS2, CCDC125, CCDC171, CD1A, CD1C, CDHR1, CELSR2, CERKL, CHMP4A, CLCF1, CNFN, COL1A2, CPEB1, CTLA4, CYBRD1, CYRIB, DCBLD1, DCDC2B, DGAT1, DHRS9, DMRTA1, DSP, DYNLRB2, EBF1, EDEM2, EGR3, ENAM, ERVW-1, FADS1, FAM149A, FBXO27, FMOD, FNDC5, FOXC1, FST, FUCA1, GAS2, GLS2, GMDS, GOLGA8Q, GPLD1, GRAMD1B, GRHL1, GTSF1L, GUSB, HES6, HRAS, HRK, HSF4, ICAM5, IFNGR2, INPPL1, IQCE, IQSEC1, ITGAD, KBTBD4, KCNG1, KCNH8, KCNN3, KIAA1217, KIF5A, KLHL6, KLRK1, LBR, LIPT2, MAD2L1, MAP2K3, METAP1, MTMR11, MYL9, NEXMIF, NLRP11, NLRP4, NPL, NPTX1, OLFM4, OPLAH, P2RX5, PCDHGA10, PCDHGB7, PPP1R14A, PPP1R14C, PRELP, PTPRB, PTPRS, RASSF3, RBM11, REEP2, RNF175, RNPEP, SCARB1, SCHIP1, SCN3B, SDC3, SERPINE2, SFTPD, SIPA1, SLC38A11, SLCO4A1, SMG8, SNCAIP, SNX22, STON1, TAFAZZIN, TBXT, TMEM45B, TMPRSS3, TMPRSS4, TSKS, TSPAN3, TUBB6, XKRX, ZCCHC14, ZNF300, ZNF35, ZNF770, ZSCAN9

Column: 2022_281869_LUTGE_SUPPL_TABLES4.xlsx-gain14q32-Symbol
Genes (130): ACOXL, ADAMDEC1, AP3B2, APOD, ARHGAP10, ARHGEF1, ARHGEF37, ARHGEF5, ASPDH, BID, CABLES1, CAMSAP2, CARS2, CCDC125, CCDC171, CD1A, CD1C, CDHR1, CELSR2, CERKL, CHMP4A, CLCF1, CNFN, COL1A2, CPEB1, CTLA4, CYBRD1, CYRIB, DCBLD1, DCDC2B, DGAT1, DHRS9, DMRTA1, DSP, DYNLRB2, EBF1, EDEM2, EGR3, ENAM, ERVW-1, FADS1, FAM149A, FBXO27, FMOD, FNDC5, FOXC1, FST, FUCA1, GAS2, GLS2, GMDS, GOLGA8Q, GPLD1, GRAMD1B, GRHL1, GTSF1L, GUSB, HES6, HRAS, HRK, HSF4, ICAM5, IFNGR2, INPPL1, IQCE, IQSEC1, ITGAD, KBTBD4, KCNG1, KCNH8, KCNN3, KIAA1217, KIF5A, KLHL6, KLRC4-KLRK1, KLRK1, LBR, LIPT2, LOC102723407, MAD2L1, MAP2K3, METAP1, MTMR11, MYL9, NEXMIF, NLRP11, NLRP4, NPL, NPTX1, OLFM4, OPLAH, P2RX5, PCDHGA10, PCDHGB7, PPP1R14A, PPP1R14C, PRELP, PTPRB, PTPRS, RASSF3, RBM11, REEP2, RNF175, RNPEP, SCARB1, SCHIP1, SCN3B, SDC3, SERPINE2, SFTPD, SIPA1, SLC38A11, SLCO4A1, SMG8, SNCAIP, SNX22, STON1, TBXT, TMEM45B, TMPRSS3, TMPRSS4, TSKS, TSPAN3, TUBB6, XKRX, ZCCHC14, ZNF300, ZNF35, ZNF770, ZSCAN9

Column: 2022_281869_LUTGE_SUPPL_TABLES4.xlsx-ACTN2-Unnamed_0; 2022_281869_LUTGE_SUPPL_TABLES4.xlsx-ACTN2-ID
Genes (55): BAG3, BDKRB1, BDKRB2, BOC, C12orf56, CDH20, CEACAM6, CHRFAM7A, CTSG, EML6, FCGR2A, FRK, GAS7, GPAT2, H2BC15, HCK, HDX, HSPB1, IFNG, IL15, IL18, LILRB2, LOC124904411, LPL, LRFN5, LTK, MTUS1, MYO3A, NBPF6, P3H2, PAX9, PIEZO2, PLBD1, PLS1, PPM1L, PRKD1, PROX1, PRRG4, RAD17, RASAL1, RBMS3, RCVRN, RIMS2, RPS6KL1, SAG, SLC12A4, STK32B, TAL2, TDRD15, TMEM217, TNFRSF1B, TSPYL5, VENTX, XKR7, ZAR1L

Column: 2022_281869_LUTGE_SUPPL_TABLES4.xlsx-ACTN2-Symbol
Genes (54): BAG3, BDKRB1, BDKRB2, BOC, C12orf56, CDH20, CEACAM6, CHRFAM7A, CTSG, EML6, FCGR2A, FRK, GAS7, GPAT2, H2BC15, HCK, HDX, HSPB1, IFNG, IL15, IL18, LILRB2, LPL, LRFN5, LTK, MTUS1, MYO3A, NBPF6, P3H2, PAX9, PIEZO2, PLBD1, PLS1, PPM1L, PRKD1, PROX1, PRRG4, RAD17, RASAL1, RBMS3, RCVRN, RIMS2, RPS6KL1, SAG, SLC12A4, STK32B, TAL2, TDRD15, TMEM217, TNFRSF1B, TSPYL5, VENTX, XKR7, ZAR1L

Column: 2022_281869_LUTGE_SUPPL_TABLES4.xlsx-ATM-Unnamed_0; 2022_281869_LUTGE_SUPPL_TABLES4.xlsx-ATM-ID; 2022_281869_LUTGE_SUPPL_TABLES4.xlsx-ATM-Symbol
Genes (21): ADGRG7, CR1, FBLN2, FERMT2, FOXJ1, GTF2IRD1, ICOS, IQSEC3, MECOM, P4HA2, PLCB1, PPM1E, PTPRQ, RIMS1, SAXO2, SNTB1, TDRD12, TM6SF1, TMC5, WNK2, ZNF662

Column: 2022_281869_LUTGE_SUPPL_TABLES4.xlsx-EGR2-Unnamed_0; 2022_281869_LUTGE_SUPPL_TABLES4.xlsx-EGR2-ID
Genes (40): AGBL4, ALDH1L2, ARSI, ATRNL1, CAMK2A, CBS, CDC42BPA, CDS1, CEACAM6, COXFA4L2, CSGALNACT1, CXCL12, DAAM1, EDA, EFNA2, FAM20A, FERMT2, GAB4, GNG12, GRM1, HSPA6, OR7D2, PHGDH, PIEZO2, PPM1H, PSAT1, PTH2R, RASSF8, RBFOX2, SAXO5, SLC6A9, SLC7A11, SNTB1, TM6SF1, TPBG, VEGFA, VLDLR, WLS, ZNF662, ZNF771

Column: 2022_281869_LUTGE_SUPPL_TABLES4.xlsx-EGR2-Symbol
Genes (41): AGBL4, ALDH1L2, ARSI, ATRNL1, CAMK2A, CBS, CDC42BPA, CDS1, CEACAM6, COXFA4L2, CSGALNACT1, CXCL12, DAAM1, EDA, EFNA2, FAM20A, FERMT2, GAB4, GNG12, GRM1, HSPA6, MEF2B, OR7D2, PHGDH, PIEZO2, PPM1H, PSAT1, PTH2R, RASSF8, RBFOX2, SAXO5, SLC6A9, SLC7A11, SNTB1, TM6SF1, TPBG, VEGFA, VLDLR, WLS, ZNF662, ZNF771

Column: 2022_281869_LUTGE_SUPPL_TABLES4.xlsx-KLHL6-Unnamed_0; 2022_281869_LUTGE_SUPPL_TABLES4.xlsx-KLHL6-ID; 2022_281869_LUTGE_SUPPL_TABLES4.xlsx-KLHL6-Symbol
Genes (25): ACKR4, ADORA2A, BRCC3, C12orf56, CD109, CEACAM6, CHI3L1, CHST15, CRISP3, DEFA3, ELANE, HTRA3, LGSN, MMP8, PRTN3, REEP3, RGPD1, SLC1A6, SLC38A6, SNCAIP, TBC1D12, TBC1D32, TRMT11, TXK, ZNF677

Column: 2022_281869_LUTGE_SUPPL_TABLES4.xlsx-MED12-Unnamed_0; 2022_281869_LUTGE_SUPPL_TABLES4.xlsx-MED12-ID; 2022_281869_LUTGE_SUPPL_TABLES4.xlsx-MED12-Symbol
Genes (80): ADGRG7, AP3B2, ATF3, BDKRB2, C10orf105, CA9, CACNA1B, CADM2, CFAP91, CHRNA1, CLCNKA, COBLL1, COL1A1, CSPG5, DCHS1, DDX43, DIRAS1, DNAJB1, DSCAML1, DUSP2, DUSP8, ELFN2, ENTPD4, ERRFI1, FAIM2, FCGRT, FCRL4, FCRLB, FDXR, FXYD2, FXYD6, GADD45G, GPAT2, GPC2, HSPA1A, HSPA1B, HSPA6, HSPB7, HSPE1, ICAM5, ICOS, IL15, INSR, ITGAD, JUN, KLF4, LDHAL6A, LTBP1, MED13L, METRNL, MOXD1, MSR1, MTA1, MTUS1, MYO5C, NGFR, NR4A1, NRCAM, OTOGL, PDGFD, PFN2, PRAM1, PRSS51, PYCR1, RASD2, RASSF1, RIMS2, SAT1, SLC22A15, SLC41A2, SNCAIP, TCTN1, TFEC, TMEM120B, TMPRSS11E, TNF, TREML1, TUFT1, YPEL4, ZNF560

Column: 2022_281869_LUTGE_SUPPL_TABLES4.xlsx-MGA-Symbol
Genes (11): CEACAM6, GPR15, MECOM, MEIS2, MGA, NBPF6, PROX1, RGS12, SEC14L5, TEAD1, VSIG2

Column: 2022_281869_LUTGE_SUPPL_TABLES4.xlsx-PCLO-Unnamed_0; 2022_281869_LUTGE_SUPPL_TABLES4.xlsx-PCLO-ID; 2022_281869_LUTGE_SUPPL_TABLES4.xlsx-PCLO-Symbol
Genes (87): ABCB9, ANKRD65, AQP3, ATOH8, ATP7B, AXL, BMAL2, C8orf88, CCDC6, CCN6, CD109, CD34, CDC42BPA, CDC45, CDC6, CDCA2, CDCA5, CDT1, CEACAM6, CEP55, CGREF1, CNKSR3, COL27A1, CPT1C, CRISP3, DLGAP1, EDN1, ELOVL7, EPCAM, EPS8, FAM184A, FAM3B, FBLN2, FLT4, FMNL2, GJC1, GLI3, GSTT2, HCAR1, IGF1, IL10, INHBA, IQSEC3, KIF14, KIF4A, KIF7, KIFC1, KRT8, LRRC63, MCAM, MELK, MET, MMP8, MSLN, MYO10, NBPF6, NECAB1, NHSL1, NRP2, OLFM4, OVCH1, PAGE2, PAGE2B, PARD3, PITX1, PIWIL2, PLS3, PPM1H, PRTN3, RAB25, RETREG1, RGL1, RGS12, RNF157, SDC1, SKA3, SLC44A5, SPRY4, SULF2, TANC1, TDRD15, TFCP2L1, TGFB1I1, TICRR, TROAP, UBE2C, ZFHX4

Column: 2022_281869_LUTGE_SUPPL_TABLES4.xlsx-XPO1-Unnamed_0; 2022_281869_LUTGE_SUPPL_TABLES4.xlsx-XPO1-ID; 2022_281869_LUTGE_SUPPL_TABLES4.xlsx-XPO1-Symbol
Genes (43): CFAP91, CNTNAP2, COX7C, CRYBB1, CSPG5, DPF3, FCRL1, FDXR, FXYD6, GPAT2, HBA2, HBB, HBG2, ICOS, ITGA10, JPH3, KATNAL2, KLHL21, MDM2, MYO5C, NDUFS4, NEDD4L, NFATC4, NOTCH4, PHLDA3, PHOSPHO1, PTK2, PTP4A3, PTPRQ, S100A14, SCPEP1, SLC52A1, STMN1, TAS1R1, TATDN1, TEAD1, TEX14, TMEM229B, TMEM256, UBE2G2, USP6NL, ZBTB48, ZNF560

Column: 2022_281869_LUTGE_SUPPL_TABLES3.xlsx-Sheet1-Supplementary_Table_S3_Genes_with_differential_exon_usage_related_SF3B1_mutatios
Genes (281): ABCA9, ABCC5, ABTB1, ACADM, ACCS, AKT2, AMT, ANAPC5, ANAPC7, ANKHD1, ANKRD11, AP1G2, APBB3, APOBEC3G, APPL2, ARHGEF39, ARIH1, ARMCX4, ARMH1, ARPC1B, ATAD1, ATF6B, ATP13A1, ATP6V0D1, BCAP29, BCL2L1, BCOR, BDH1, BRD9, CAAP1, CACUL1, CAPS, CARMIL2, CARS2, CC2D1A, CCDC57, CCDC66, CCDC78, CD72, CDC27, CDK5RAP3, CENPK, CENPO, CHTF18, CIAPIN1, CNPY2, COMT, COPS7A, COQ2, CSNK2B, CXXC1, DBNL, DCTN1, DDX3Y, DDX46, DDX56, DEF8, DERL3, DGKD, DHX38, DIS3L, DLST, DNAJC21, DPP3, DRG2, DVL2, DYNLL1, E4F1, ECHDC2, EI24, EIF3H, ENOSF1, EPHX1, ERGIC3, ERMN, EXOSC10, FAM111A, FAM228B, FCRL1, FDPS, FGR, FHIT, FKBP3, FOXP1, FOXRED1, FPGT-TNNI3K, FXYD5, GBA2, GCA, GCC2, GCFC2, GK5, GMIP, GON4L, GORASP1, GPR108, GPS1, GPS2, GRAMD1C, GRK2, GSAP, GUK1, HDAC7, HINT2, HLA-F, HMG20B, HRAS, IARS1, ICE1, IKZF1, IMMP1L, ITFG2, KNTC1, LIMK2, LMF2, LOXL2, LRSAM1, LZTR1, MAD2L2, MAP4K2, MARCHF6, MBD1, MCM3AP, MDM4, MGAT4B, MIGA2, MLX, MNMIP1, MRPL11, MRPS34, MSH6, MTERF2, MVP, MYO15B, MZB1, NAALADL1, NDUFB5, NDUFV1, NELFE, NICN1, NOL6, NSMAF, NSMCE4A, NT5C3B, NUP205, NUP62, OBSCN, ORAI2, OXA1L, P2RX5, PANK4, PARVG, PATL2, PCM1, PCNX1, PHF12, PHYHD1, PIEZO1, PIGG, PLAC8, PLAGL1, PLXND1, PML, PNISR, PPIP5K1, PPM1M, PPP6R3, PRDM8, PRPF40A, PSTPIP1, PTPRB, PUM1, RAB4A, RAPSN, RBM25, RBM41, RFNG, RGS14, RNF123, ROGDI, RPL31, RPL5, RPS6KB2, SACM1L, SEC31B, SEPTIN6, SERBP1, SFSWAP, SFTPB, SGSM2, SGSM3, SHMT2, SIGIRR, SKIC2, SLC12A9, SLC17A9, SLC22A15, SLC27A3, SLC4A1AP, SLC4A8, SLC75A1, SLC9B2, SMNDC1, SNRPN, SNX30, SP140, SPATA20, SPDL1, SRA1, STARD3, STAU2, STIM1, STX4, STXBP2, SUGP1, SUPT3H, SYTL1, TBC1D8, TCEA2, TCEAL4, TCIRG1, TELO2, TERF2IP, TEX14, THOC1, THRA, THTPA, TM2D1, TM2D3, TMC6, TMEM14C, TMEM175, TMEM205, TMEM208, TMEM214, TMEM234, TMEM259, TMEM41B, TMEM91, TMX3, TNXB, TOP3A, TPT1, TRPM7, TSC1, TSPOAP1, TTLL3, UBA7, ULK3, UPF3A, UQCC1, USP37, UXS1, VPS28, VWA3A, WASHC4, WDR12, WDR6, WNT10A, XRCC3, YIF1A, YY1AP1, ZC3H11A, ZCCHC9, ZDHHC12, ZDHHC16, ZFYVE19, ZMYM2, ZNF107, ZNF142, ZNF197, ZNF273, ZNF410, ZNF532, ZNF548, ZNF585A, ZNF638, ZNF675, ZNF76, ZNF862, ZSWIM7

Column: 2022_281869_LUTGE_SUPPL_TABLES3.xlsx-Sheet1-Unnamed_1
Genes (283): ABCA9, ABCC5, ABTB1, ACADM, ACCS, AKT2, AMT, ANAPC5, ANAPC7, ANKHD1, ANKRD11, AP1G2, APBB3, APOBEC3G, APPL2, ARHGEF39, ARIH1, ARMCX4, ARMH1, ARPC1B, ATAD1, ATF6B, ATP13A1, ATP6V0D1, BCAP29, BCL2L1, BCOR, BDH1, BRD9, CAAP1, CACUL1, CAPS, CARMIL2, CARS2, CC2D1A, CCDC57, CCDC66, CCDC78, CD72, CDC27, CDK5RAP3, CENPK, CENPO, CHTF18, CIAPIN1, CNPY2, COMT, COPS7A, COQ2, CSNK2B, CXXC1, DBNL, DCTN1, DDX3Y, DDX46, DDX56, DEF8, DERL3, DGKD, DHX38, DIS3L, DLST, DNAJC21, DPP3, DRG2, DVL2, DYNLL1, E4F1, ECHDC2, EI24, EIF3H, ENOSF1, EPHX1, ERGIC3, ERMN, EXOSC10, FAM111A, FAM228B, FCRL1, FDPS, FGR, FHIT, FKBP3, FOXP1, FOXRED1, FPGT-TNNI3K, FXYD5, GBA2, GCA, GCC2, GCFC2, GK5, GMIP, GON4L, GORASP1, GPR108, GPS1, GPS2, GRAMD1C, GRK2, GSAP, GUK1, HDAC7, HINT2, HLA-F, HMG20B, HRAS, IARS1, ICE1, IKZF1, IMMP1L, ITFG2, KNTC1, LIMK2, LMF2, LOXL2, LRSAM1, LZTR1, MAD2L2, MAP4K2, MARCHF6, MBD1, MCM3AP, MDM4, MGAT4B, MIGA2, MLX, MNMIP1, MRPL11, MRPS34, MSH6, MTERF2, MVP, MYO15B, MZB1, NAALADL1, NBPF14, NDUFB5, NDUFV1, NELFE, NICN1, NOL6, NPEPL1, NSMAF, NSMCE4A, NT5C3B, NUP205, NUP62, OBSCN, ORAI2, OXA1L, P2RX5, PANK4, PARVG, PATL2, PCM1, PCNX1, PHF12, PHYHD1, PIEZO1, PIGG, PLAC8, PLAGL1, PLXND1, PML, PNISR, PPIP5K1, PPM1M, PPP6R3, PRDM8, PRPF40A, PSTPIP1, PTPRB, PUM1, RAB4A, RAPSN, RBM25, RBM41, RFNG, RGS14, RNF123, ROGDI, RPL31, RPL5, RPS6KB2, SACM1L, SEC31B, SEPTIN6, SERBP1, SFSWAP, SFTPB, SGSM2, SGSM3, SHMT2, SIGIRR, SKIC2, SLC12A9, SLC17A9, SLC22A15, SLC27A3, SLC4A1AP, SLC4A8, SLC75A1, SLC9B2, SMNDC1, SNRPN, SNX30, SP140, SPATA20, SPDL1, SRA1, STARD3, STAU2, STIM1, STX4, STXBP2, SUGP1, SUPT3H, SYTL1, TBC1D8, TCEA2, TCEAL4, TCIRG1, TELO2, TERF2IP, TEX14, THOC1, THRA, THTPA, TM2D1, TM2D3, TMC6, TMEM14C, TMEM175, TMEM205, TMEM208, TMEM214, TMEM234, TMEM259, TMEM41B, TMEM91, TMX3, TNXB, TOP3A, TPT1, TRPM7, TSC1, TSPOAP1, TTLL3, UBA7, ULK3, UPF3A, UQCC1, USP37, UXS1, VPS28, VWA3A, WASHC4, WDR12, WDR6, WNT10A, XRCC3, YIF1A, YY1AP1, ZC3H11A, ZCCHC9, ZDHHC12, ZDHHC16, ZFYVE19, ZMYM2, ZNF107, ZNF142, ZNF197, ZNF273, ZNF410, ZNF532, ZNF548, ZNF585A, ZNF638, ZNF675, ZNF76, ZNF862, ZSWIM7

Column: 2022_281869_LUTGE_SUPPL_TABLES5.xlsx-epistasis-Unnamed_0
Genes (581): ABCA12, ABCA8, ABCB9, ABLIM2, ABR, ACAP3, ACP5, ACSF2, ACTMAP, ADAM28, ADAMDEC1, ADAP2, ADARB2, ADK, ADM, ADORA2A, AEBP1, AFG2B, AGBL3, AGO1, AGO4, AHNAK, AHR, AHSP, AK4, AKAP6, ALDH8A1, AMPD2, AMY2B, ANGPT2, ANGPTL5, ANK2, ANKRD39, ANKRD45, AOPEP, APLP2, ARHGAP22, ARHGAP32, ARHGEF35, ARID3A, ARL9, ARRDC2, ARSI, ATF3, ATRNL1, AURKC, B9D1, BCL11A, BCL2A1, BIN2, BMPER, BRPF3, BTN1A1, C10orf88, C21orf91, C2orf76, C4BPB, CA5A, CALCB, CAMK2N1, CAPN8, CARNS1, CASK, CASP10, CASS4, CATIP, CATSPERG, CBR3, CBS, CCDC121, CCDC188, CCDC69, CCL22, CCN6, CCR2, CCSER1, CD1D, CD274, CD69, CDC42SE1, CDCP1, CDH24, CDH4, CDK13, CDK18, CDK6, CEP112, CEP85, CERS4, CFAP161, CFAP54, CFAP69, CFAP96, CH25H, CHAC1, CHAD, CHERP, CHMP4C, CHST3, CHST7, CLEC9A, CMPK2, CMTM3, CMTM7, CNNM3, COA7, COL20A1, COL8A2, COLGALT1, CORIN, CPS1, CPT1C, CRACD, CRIM1, CRIP3, CRYBG2, CSF1, CSGALNACT1, CTSE, CXCL16, CYP1A1, CYP27B1, CYP2R1, CYTH3, DAAM1, DBN1, DCAF12, DCHS1, DCHS2, DCT, DENND10, DENND2A, DENND4A, DGKD, DHDH, DIAPH1, DLGAP1, DMRTC1B, DNAJB13, DNASE2, DNMBP, DOK4, DOK7, DPY19L2, DPYD, DPYSL2, DSG2, E2F2, EBF4, EBI3, EFCAB5, EFNA2, EFNB2, EGR4, EIF2S3B, ELOVL5, ELOVL7, ELP6, EML6, ENPP1, ENPP3, EPHB1, EPHB6, ERMARD, ERRFI1, ESAM, EVA1B, EVC, EVC2, EXT1, FAM120C, FAM124B, FAM20A, FAM241A, FAM3C, FANCA, FBL, FBXO27, FBXO4, FCRL4, FERMT2, FGD6, FGF2, FGL2, FIGNL2, FLACC1, FMO1, FMO5, FOSB, FOXJ1, FOXP2, FOXP4, FRMPD1, FZD1, GABARAPL2, GAL3ST2, GALNT6, GAS7, GDPD2, GEN1, GH1, GIMAP2, GIMAP8, GJA4, GLB1L2, GLT8D1, GOLGA3, GP5, GP6, GPA33, GPATCH1, GPD1, GPER1, GPR137C, GPR146, GPR19, GPR4, GPRIN3, GPT2, GRAMD4, GRAP2, GRID2IP, GRK5, GSTA4, GTF2IRD1, GTSE1, GUCA1A, GUCA1B, GUCD1, H1-4, HBA1, HBB, HBD, HBM, HCAR1, HEATR5B, HENMT1, HES4, HGSNAT, HIPK2, HOMER3, HSPA1B, HSPA8, IFIT1, IFIT2, IFIT3, IFNG, IKZF4, IL1RAP, IL40, IL4R, IL5RA, ING1, INKA1, INKA2, INPP5J, IPCEF1, IQSEC1, IRAG1, ITGA3, ITGAM, ITGB5, ITPKA, JAG1, JUP, KATNAL2, KCNS3, KIAA0319, KIF15, KIFC1, KIRREL2, KLF3, KLRK1, LAMA2, LDLR, LEF1, LEFTY1, LHX2, LIF, LILRB2, LRFN5, LRRC14B, LRRC23, LRRCC1, LTK, LYPD6B, MAD1L1, MAML3, MAMLD1, MAN1A1, MAP1A, MAP2K6, MAP3K20, MAP3K8, MAP4K1, MAP6, MAPK13, MARS1, MDN1, MED25, MEFV, MGLL, MKNK2, MLLT3, MNMIP1, MNS1, MOB1B, MOCOS, MPC1, MRC2, MS4A1, MS4A14, MS4A7, MSN, MTARC2, MTFR1L, MXI1, MYB, MYBL2, MYC, MYCN, MYLK4, MYO5B, MYT1, MZB1, NABP1, NBPF1, NCR3LG1, NEU4, NFASC, NIBAN3, NINL, NKAIN4, NME2, NPHS1, NPIPB11, NPTX1, NRG1, NRM, NRSN2, NSMCE4A, NTAN1, OCLN, OGDHL, OIP5, ORC6, OSBPL3, P2RX5, PAIP2B, PARM1, PARP11, PAX9, PCDHB13, PDCD1, PDE2A, PDGFD, PDPN, PDZD2, PFKP, PHACTR1, PHLDA1, PHLDB2, PHOSPHO2, PI16, PIEZO2, PIK3AP1, PINK1, PIWIL4, PKNOX1, PLAG1, PLCH1, PLEKHG1, PLIN4, PLIN5, PLPP5, PNMA2, PNPLA7, POGLUT3, PORCN, PPFIBP1, PPP1R14A, PPP1R15B, PRC1, PRDM1, PRDM16, PRKACB, PRKAR1B, PRKCSH, PRMT5, PROSER2, PRSS12, PTGDR2, PTMA, PTPRB, PTPRG, PTPRJ, PTPRS, QTMAN, RAB27B, RABGGTA, RAD51, RAI14, RANBP3, RBKS, RGL1, RGS1, RGS16, RGS6, RGS9BP, RHBDF2, RHEBL1, RHOBTB2, RND1, RNF141, RPGRIP1, RPS11, RPS6KA2, RRAD, RRS1, RSAD2, RTN4RL1, RUNX1, RXRA, SALL4, SAMHD1, SAMSN1, SANBR, SARS2, SBF2, SCCPDH, SCN2A, SCN8A, SEC11C, SEL1L3, SELE, SELL, SELP, SEMA4A, SEPHS1, SEPTIN5, SEPTIN9, SERINC5, SERPINB1, SFTPB, SGMS2, SH3BP5, SHISA8, SIGLEC10, SIPA1, SLC11A1, SLC15A2, SLC15A4, SLC16A10, SLC1A6, SLC22A14, SLC23A1, SLC24A1, SLC25A45, SLC27A3, SLC29A4, SLC2A14, SLC30A4, SLC31A1, SLC45A1, SLC4A10, SLC4A3, SLC4A8, SLC4A9, SLC7A5, SLC9A5, SLITRK6, SMAP2, SMC6, SMPD3, SMTN, SNCAIP, SNED1, SNTA1, SNTB1, SOAT2, SPATA13, SPATA6, SPPL2B, SSBP3, ST18, ST8SIA4, STARD7, STK40, STRADB, STX1A, STXBP6, SV2A, SYBU, SYN2, SYNPO, SYT17, TAC3, TAOK3, TBC1D30, TBC1D8, TBXT, TCF7, TCF7L2, TCTN1, TEKT5, TESK2, TGIF1, TGM1, THRA, THSD7B, TIMELESS, TLCD5, TMA7B, TMEM132A, TMEM163, TMEM248, TMIGD3, TMPRSS11E, TMPRSS4, TNF, TNFAIP3, TNFRSF10D, TNFRSF13B, TNFRSF21, TNFRSF8, TOB2, TOP3A, TOR3A, TOX, TRAK1, TRAK2, TREM2, TREML1, TREML4, TRPM3, TRPM5, TRPV6, TSHR, TSNAXIP1, TSPAN17, TTC39C, TUBA4B, UBA7, UBE2QL1, UBTF, UNC13B, USP28, USP44, USP6, UVRAG, VANGL2, VAV2, VENTX, VIPR1, VPS37D, WDR19, WNK3, WNK4, WNT3, WSCD2, YES1, YJEFN3, YPEL4, ZBTB14, ZDHHC21, ZMYND15, ZNF211, ZNF222, ZNF417, ZNF496, ZNF507, ZNF513, ZNF517, ZNF565, ZNF57, ZNF586, ZNF608, ZNF667, ZNF727, ZNF771, ZNF831

Column: 2022_281869_LUTGE_SUPPL_TABLES5.xlsx-epistasis-symbol
Genes (580): ABCA12, ABCA8, ABCB9, ABLIM2, ABR, ACAP3, ACP5, ACSF2, ACTMAP, ADAM28, ADAMDEC1, ADAP2, ADARB2, ADK, ADM, ADORA2A, AEBP1, AFG2B, AGBL3, AGO1, AGO4, AHNAK, AHR, AHSP, AK4, AKAP6, ALDH8A1, AMPD2, AMY2B, ANGPT2, ANGPTL5, ANK2, ANKRD39, ANKRD45, AOPEP, APLP2, ARHGAP22, ARHGAP32, ARHGEF35, ARID3A, ARL9, ARRDC2, ARSI, ATF3, ATRNL1, AURKC, B9D1, BCL11A, BCL2A1, BIN2, BMPER, BRPF3, BTN1A1, C10orf88, C21orf91, C2orf76, C4BPB, CA5A, CALCB, CAMK2N1, CAPN8, CARNS1, CASK, CASP10, CASS4, CATIP, CATSPERG, CBR3, CBS, CCDC121, CCDC188, CCDC69, CCL22, CCN6, CCR2, CCSER1, CD1D, CD274, CD69, CDC42SE1, CDCP1, CDH24, CDH4, CDK13, CDK18, CDK6, CEP112, CEP85, CERS4, CFAP161, CFAP54, CFAP69, CFAP96, CH25H, CHAC1, CHAD, CHERP, CHMP4C, CHST3, CHST7, CLEC9A, CMPK2, CMTM3, CMTM7, CNNM3, COA7, COL20A1, COL8A2, COLGALT1, CORIN, CPS1, CPT1C, CRACD, CRIM1, CRIP3, CRYBG2, CSF1, CSGALNACT1, CTSE, CXCL16, CYP1A1, CYP27B1, CYP2R1, CYTH3, DAAM1, DBN1, DCAF12, DCHS1, DCHS2, DCT, DENND10, DENND2A, DENND4A, DGKD, DHDH, DIAPH1, DLGAP1, DMRTC1B, DNAJB13, DNASE2, DNMBP, DOK4, DOK7, DPY19L2, DPYD, DPYSL2, DSG2, E2F2, EBF4, EBI3, EFCAB5, EFNA2, EFNB2, EGR4, ELOVL5, ELOVL7, ELP6, EML6, ENPP1, ENPP3, EPHB1, EPHB6, ERMARD, ERRFI1, ESAM, EVA1B, EVC, EVC2, EXT1, FAM120C, FAM124B, FAM20A, FAM241A, FAM3C, FANCA, FBL, FBXO27, FBXO4, FCRL4, FERMT2, FGD6, FGF2, FGL2, FIGNL2, FLACC1, FMO1, FMO5, FOSB, FOXJ1, FOXP2, FOXP4, FRMPD1, FZD1, GABARAPL2, GAL3ST2, GALNT6, GAS7, GDPD2, GEN1, GH1, GIMAP2, GIMAP8, GJA4, GLB1L2, GLT8D1, GOLGA3, GP5, GP6, GPA33, GPATCH1, GPD1, GPER1, GPR137C, GPR146, GPR19, GPR4, GPRIN3, GPT2, GRAMD4, GRAP2, GRID2IP, GRK5, GSTA4, GTF2IRD1, GTSE1, GUCA1A, GUCA1B, GUCD1, H1-4, HBA1, HBB, HBD, HBM, HCAR1, HEATR5B, HENMT1, HES4, HGSNAT, HIPK2, HOMER3, HSPA1B, HSPA8, IFIT1, IFIT2, IFIT3, IFNG, IGL, IKZF4, IL1RAP, IL40, IL4R, IL5RA, ING1, INKA1, INKA2, INPP5J, IPCEF1, IQSEC1, IRAG1, ITGA3, ITGAM, ITGB5, ITPKA, JAG1, JUP, KATNAL2, KCNS3, KIAA0319, KIF15, KIFC1, KIRREL2, KLF3, KLRK1, LAMA2, LDLR, LEF1, LEFTY1, LHX2, LIF, LILRB2, LRFN5, LRRC14B, LRRC23, LRRCC1, LTK, LYPD6B, MAD1L1, MAML3, MAMLD1, MAN1A1, MAP1A, MAP2K6, MAP3K20, MAP3K8, MAP4K1, MAP6, MAPK13, MDN1, MED25, MEFV, MGLL, MKNK2, MLLT3, MNMIP1, MNS1, MOB1B, MOCOS, MPC1, MRC2, MS4A1, MS4A14, MS4A7, MSN, MTARC2, MTFR1L, MXI1, MYB, MYBL2, MYC, MYCN, MYLK4, MYO5B, MYT1, MZB1, NABP1, NBL1, NBPF1, NCR3LG1, NEU4, NFASC, NIBAN3, NINL, NKAIN4, NME2, NPHS1, NPIPB11, NPTX1, NRG1, NRM, NRSN2, NSMCE4A, NTAN1, OCLN, OGDHL, OIP5, ORC6, OSBPL3, P2RX5, PAIP2B, PARM1, PARP11, PAX9, PCDHB13, PDCD1, PDE2A, PDGFD, PDPN, PDZD2, PFKP, PHACTR1, PHLDA1, PHLDB2, PHOSPHO2, PI16, PIEZO2, PIK3AP1, PINK1, PIWIL4, PKNOX1, PLAG1, PLCH1, PLEKHG1, PLIN4, PLIN5, PLPP5, PNMA2, PNPLA7, POGLUT3, PORCN, PPFIBP1, PPP1R14A, PPP1R15B, PRC1, PRDM1, PRDM16, PRKACB, PRKAR1B, PRKCSH, PRMT5, PROSER2, PRSS12, PTGDR2, PTMA, PTPRB, PTPRG, PTPRJ, PTPRS, QTMAN, RAB27B, RABGGTA, RAD51, RAI14, RANBP3, RBKS, RGL1, RGS1, RGS16, RGS6, RGS9BP, RHBDF2, RHEBL1, RHOBTB2, RND1, RNF141, RPGRIP1, RPS11, RPS6KA2, RRAD, RRS1, RSAD2, RTN4RL1, RUNX1, RXRA, SALL4, SAMHD1, SAMSN1, SANBR, SARS2, SBF2, SCCPDH, SCN2A, SCN8A, SEC11C, SEL1L3, SELE, SELL, SELP, SEMA4A, SEPHS1, SEPTIN5, SEPTIN9, SERINC5, SERPINB1, SFTPB, SGMS2, SH3BP5, SHISA8, SIGLEC10, SIPA1, SLC11A1, SLC15A2, SLC15A4, SLC16A10, SLC1A6, SLC22A14, SLC23A1, SLC24A1, SLC25A45, SLC27A3, SLC29A4, SLC2A14, SLC30A4, SLC31A1, SLC45A1, SLC4A10, SLC4A3, SLC4A8, SLC4A9, SLC7A5, SLC9A5, SLITRK6, SMAP2, SMC6, SMPD3, SMTN, SNCAIP, SNED1, SNTA1, SNTB1, SOAT2, SPATA13, SPATA6, SPPL2B, SSBP3, ST18, ST8SIA4, STARD7, STK40, STRADB, STX1A, STXBP6, SV2A, SYBU, SYN2, SYNPO, SYT17, TAC3, TAOK3, TBC1D30, TBC1D8, TBXT, TCF7, TCF7L2, TCTN1, TEKT5, TESK2, TGIF1, TGM1, THRA, THSD7B, TIMELESS, TLCD5, TMEM132A, TMEM163, TMEM248, TMIGD3, TMPRSS11E, TMPRSS4, TNF, TNFAIP3, TNFRSF10D, TNFRSF13B, TNFRSF21, TNFRSF8, TOB2, TOP3A, TOR3A, TOX, TRAK1, TRAK2, TREM2, TREML1, TREML4, TRPM3, TRPM5, TRPV6, TSHR, TSNAXIP1, TSPAN17, TTC39C, TUBA4B, UBA7, UBE2QL1, UBTF, UNC13B, USP28, USP44, USP6, UVRAG, VANGL2, VAV2, VENTX, VIPR1, VPS37D, WDR19, WNK3, WNK4, WNT3, WSCD2, YES1, YJEFN3, YPEL4, ZBTB14, ZDHHC21, ZMYND15, ZNF211, ZNF222, ZNF417, ZNF496, ZNF507, ZNF513, ZNF517, ZNF565, ZNF57, ZNF586, ZNF608, ZNF667, ZNF727, ZNF771, ZNF831
